Paper: PMC13783553
Source: Rummagene, which extracts columns of genes from supplementary tables. Genes are given as human symbols even where the study used another organism, and not in the table's order.

Column: 10194_2026_2494_MOESM3_ESM.xlsx-S2_Evidence_Classification-Supplementary_Table_S2_Evidence-Level_Classification_of_Ferroptosis-Related_Genes
Genes (303): LIG3, PPARG, NEDD4L, DDR2, MIB2, DPP4, WIPI1, EGFR, GDF15, IFNA5, IFNG, PLIN2, SCP2, ACO1, RB1, ZEB1, STAT3, PARP14, SNX4, DAZAP1, AEBP2, NR1D2, RBMS1, DPEP1, MAPKAP1, MTF1, CDCA3, CISD1, RPTOR, SLC16A1, ALOX15, PARP4, CDH1, AKT1S1, BID, CHMP1A, CREB1, FADS2, FTH1, ALOX12B, NOX3, MIB1, PLA2G6, FANCD2, GSTZ1, GPX4, ATF3, AMN, AHCY, CD44, PARP16, CHMP6, BACH1, NOX5, SIRT2, PIEZO1, MAPK9, SLC25A28, NCOA3, ZFP36, CHAC1, MAPK3, ATM, EZH2, NRAS, SMPD1, PRKCA, PGD, MUC1, MTOR, TFAP2A, CAV1, WIPI2, ADAM23, SLC7A11, GOT1, MGST1, USP35, KDM5A, EGLN2, PRDX1, INTS2, SMAD7, NFE2L2, TFAM, GCLC, ALOX15B, TRIM46, CBS, TRIM26, BRD4, TP53, EPAS1, TBK1, CDC25A, CPEB1, MLST8, ISCU, CDKN2A, CS, HRAS, PEBP1, ULK2, ABCC1, TF, ACVR1B, FURIN, SIRT1, VDR, PHF21A, ALOXE3, BRD3, ACSF2, PARP12, ANO6, CTSB, P4HB, NQO1, NR5A2, NR1D1, SENP1, AGPS, AKR1C3, HSF1, HMGB1, SOCS1, LIFR, YY1AP1, CISD3, DUOX1, BRD2, WWTR1, SQSTM1, ADAMTS13, MLLT1, TERT, DECR1, PROK2, PPP1R13L, MAP1LC3A, PARP10, CA9, TLR4, ATG7, TSC1, CYB5R1, NOS2, GSK3B, FADS1, COPZ1, LONP1, RELA, KLF2, GABARAPL1, NEDD4, GABARAPL2, MYB, NR4A1, KDM3B, MTCH1, PTEN, FABP4, PEX10, HSPB1, HCAR1, SCD, ENO3, ELOVL5, USP7, GLS2, ALOX5, CP, PPARD, RARRES2, STK11, TFRC, PANX1, GSTM1, SLC11A2, IL1B, LGMN, MICU1, CYGB, NUPR1, GLRX5, KRAS, TTPA, MAPK8, PRR5, HMOX1, TYRO3, RRM2, DHODH, MDM2, MS4A15, GALNT14, CREB3, PML, PEX12, TFR2, PARP9, KIF20A, BRDT, IDO1, PARP11, FLT3, HILPDA, SLC1A5, HELLS, QSOX1, SREBF1, MAP3K14, FAR1, BMAL1, TGFB1, SREBF2, MIOX, SLC39A7, HIF1A, NT5DC2, IL6, DNAJB6, IDH2, AKR1C2, VDAC2, CAMKK2, ADIPOQ, SLC38A1, OSBPL9, POR, MAP3K11, BCAT2, CD82, GJA1, PARP1, ENPP2, PANX2, TXN, NOX4, EGR1, ECH1, TMBIM4, CREB5, PARK7, ACADSB, LCN2, SNCA, ABCC5, RPL8, SLC39A14, PDSS2, PARP2, SMG9, KDM4A, YAP1, FNDC5, MTDH, SLC3A2, KDM6B, SNX5, AQP3, CDO1, LPIN1, ARF6, FTMT, SRC, PRDX6, GCH1, LYRM1, VCP, PARP15, FGF21, SLC40A1, ULK1, CDKN1A, OTUB1, HSPA5, SESN2, IREB2, FXN, ATG13, PEX6, JUN, ATG3, AIFM2, MDM4, PARP6, ASAH2, SIRT3, ATG16L1, TNFAIP3, IDH1, FBXW7, SIAH2, TRIB2, CISD2, FTL, PARP3, AGPAT3, AKR1C1, ACSL1, MAPK14, NDRG1

Column: 10194_2026_2494_MOESM3_ESM.xlsx-S3_SMR_mQTL-Gene
Genes (349): TRIM21, NOS2, HRAS, GLS2, ATF4, FADS2, GCH1, CPEB1, HSPA5, ZFP36, AKR1C3, BCAT2, TP63, HIF1A, MGST1, COPZ1, MYB, FAR1, EGFR, CCDC6, STK11, CHAC1, PROM2, PARP4, IDH2, PARP15, MAP3K11, CYB5R1, GPX4, BACH1, DDR2, VDR, NOX3, OTUB1, PEBP1, TXN, KDM4A, PARP3, TERT, TSC1, ALOX15, RRM2, ACADSB, CYP4F8, BECN1, FGF21, PARP16, AEBP2, NRAS, CISD2, PRKAA1, SREBF2, CHMP5, USP7, ALDH3A2, TRIB2, RBMS1, ZEB1, SLC7A11, CD82, TFR2, GCLC, NR1D1, SLC40A1, SESN2, TBK1, PARK7, PANX1, PROK2, CDKN1A, JUN, PARP11, ALOX12B, PTEN, IDO1, ACO1, CREB3, CDO1, TP53, TFAP2A, YTHDC2, SIAH2, MDM4, ABCC5, ADIPOQ, ATG5, RICTOR, MAPK14, MT1G, KDM3B, BID, GSTZ1, FXN, AIFM2, MIB2, ENO3, CFL1, NUPR1, ACSL1, YAP1, TGFBR1, CDC25A, MTOR, RPL8, GABARAPL1, ECH1, KLHDC3, EGR1, GSTM1, TF, QSOX1, ALOX15B, GLRX5, NQO1, MEF2C, ARF6, SNX4, EPAS1, ISCU, SMPD1, BMAL1, CDH1, PPP1R13L, BRD3, FZD7, CA9, USP35, SRC, FLT3, MDM2, MAP1LC3A, BRD2, PHKG2, FNDC5, AQP3, CISD3, SLC11A2, MAPK3, PTPN6, PRKAA2, CD44, NF2, AKT1S1, KDM5A, VCP, SIRT2, KRAS, ATG4D, PDSS2, ELOVL5, ASAH2, LIG3, AGPS, CDKN2A, AQP8, TNFAIP3, FTH1, DPEP1, AMN, SLC25A28, NR1D2, LIFR, SREBF1, PPARA, COX4I2, PRDX1, SIRT3, AHCY, SENP1, GOT1, EZH2, FBXW7, BRD4, MAP3K14, DAZAP1, OSBPL9, DNAJB6, NR4A1, CREB1, CAMKK2, PARP8, WIPI1, ATG3, SLC1A5, ATG16L1, SNCA, ATF3, MTDH, GABARAPL2, ACSF2, NT5DC2, NCOA4, PARP14, NFS1, SCP2, SIRT6, ELAVL1, TLR4, MUC1, ULK1, LYRM1, SLC3A2, DHODH, FANCD2, MS4A15, CHMP1A, SQSTM1, P4HB, FADS1, ULK2, STAT3, NR5A2, AKR1C2, FURIN, ATG7, AGPAT3, MFN2, MYCN, HSF1, DPP4, BRDT, IDH1, METTL14, PPARD, RARRES2, DECR1, AQP5, MLLT1, PEX10, LCN2, IFNA8, TOR2A, LONP1, GSK3B, PLIN2, SOCS1, PARP1, MAPK1, TFRC, PDK4, PRDX6, ATF2, HSPB1, SMAD7, POM121L12, ACVR1B, AKR1C1, MAPK9, IL1B, SCD, ATM, CS, RB1, PARP2, NEDD4L, CAV1, MTCH1, PARP10, CP, GDF15, GALNT14, CTSB, PHF21A, HMGB1, PEX3, NOX5, HDDC3, PRR5, NFE2L2, ALOXE3, MAPK8, DUOX1, RPTOR, PARP12, PEX12, GJA1, SNX5, ANO6, LPIN1, PARP9, SLC16A1, DUOX2, IREB2, TRIM26, BRD7, KDM6B, CDCA3, CIRBP, TRIM46, MIB1, NOX4, TFAM, ABHD12, POR, BRPF1, ETV4, PANX2, TGFB1, DLD, SLC39A7, TMBIM4, MIOX, NCOA3, ACSL3, PTPN18, PARP6, FABP4, PLA2G6, ALOX12, PIK3CA, EGLN2, MMD, HMOX1, IL6, SLC38A1, CYGB, MLST8, ABCC1, CHMP6, TTPA, WWTR1, YY1AP1, PAQR3, ALOX5, ADAM23, NEDD4, ENPP2, PPARG, PGD, KIF20A, HELLS, PML, WIPI2, KLF2, IFNG, MTF1, LGMN, PRKCA, KEAP1, CISD1, SIRT1, MAPKAP1, ADAMTS13, PEX6, INTS2, SLC39A14, TYRO3, NDRG1, CREB5

Column: 10194_2026_2494_MOESM3_ESM.xlsx-S4_SMR_eQTL-Gene; 10194_2026_2494_MOESM3_ESM.xlsx-S4_SMR_eQTL-Probe_ENSG
Genes (306): DHODH, ADAMTS13, LONP1, AIFM2, KRAS, HMGB1, FADS2, AMN, SLC16A1, MAPK3, BRPF1, KLF2, PARK7, BRD2, PPARD, MUC1, FLT3, NR1D1, GSTM1, PIEZO1, AGPS, BECN1, NEDD4L, METTL14, GCH1, TOR2A, GLS2, PRDX1, MAPK8, HRAS, ANO6, ALOX12, EGLN2, PEX12, TRIM21, HDDC3, DECR1, PIK3CA, ECH1, CISD1, LYRM1, BCAT2, ACVR1B, ATF3, MFN2, CHMP6, MIB2, PARP10, ULK2, ABCC1, PARP2, DNAJB6, IDH1, TF, PEX10, CCDC6, FTH1, PARP4, CYGB, SIRT3, FADS1, PML, TIMM9, ABHD12, SNX5, PRR5, WIPI2, MICU1, TGFBR1, AKR1C2, PANX2, MMD, BRD3, ACSL1, AEBP2, FURIN, TBK1, BMAL1, SIAH2, MGST1, NOS2, NFE2L2, YTHDC2, SCP2, PLIN2, MLST8, ATG16L1, TXN, PRKCA, PEX2, CREB1, SESN2, ULK1, NR1D2, TP53, CHP1, SNCA, LCN2, HELLS, CAMKK2, ZEB1, PARP6, SCD, KDM6B, SMAD7, PDK4, AKR1C3, CDKN1A, IL1B, SREBF1, PRKAA1, SNX4, ACSL3, EZH2, CDH1, CIRBP, TLR4, IFNG, ATG7, TFAM, USP7, OTUB1, ADAM23, POR, PANX1, VDR, USP35, SRC, SLC1A5, LIG3, WIPI1, KEAP1, GLRX5, TMBIM4, AKR1C1, VCP, PARP8, SMPD1, YY1AP1, CYB5R1, AGPAT3, ALOX15B, RICTOR, ATF4, PARP15, GPX4, PHF21A, NDRG1, GALNT14, GCLC, IL6, AHCY, SQSTM1, MAP3K14, HMOX1, CD82, CREB3, OSBPL9, BRD7, HSPB1, MAP1LC3A, IDO1, NT5DC2, FTL, PDSS2, FXN, PARP3, GSTZ1, KLHDC3, NEDD4, COPZ1, SIRT1, HIF1A, PPARG, BACH1, RARRES2, ATM, IDH2, LPIN1, ISCU, MLLT1, TP63, DCAF7, MTF1, MDM4, MDM2, SELENOI, MAPKAP1, CDC25A, KDM5A, CHMP1A, FZD7, PARP11, ELOVL5, TRIM46, SLC39A14, DUOX1, PLA2G6, PEBP1, PARP14, RBMS1, ENPP2, ACADSB, CFL1, PHKG2, HSF1, PTEN, GSK3B, CDO1, HSPA5, JUN, PAQR3, MTOR, PARP9, NRAS, TNFAIP3, PROM2, PPP1R13L, ABCC5, PROK2, NQO1, GOT1, SLC3A2, CTSB, EMC2, EPAS1, AQP3, FANCD2, TSC1, DLD, SLC25A28, BAP1, SOCS1, CREB5, GDF15, DPP4, MAPK9, BID, PGD, MAPK14, KDM4A, FBXW7, TFR2, PPARA, SLC11A2, STK11, MYB, PTPN18, ALOX5, RB1, FAR1, TFRC, ATG4D, HILPDA, ACOT1, ACO1, SRSF9, MTDH, SLC40A1, RPL8, PRDX6, MEF2C, SIRT6, QSOX1, VDAC2, ALDH3A2, MAPK1, CBS, STAT3, ACSF2, ENO3, CD44, MAP3K11, TRIB2, INTS2, ARF6, IREB2, RELA, PEX6, SENP1, GABARAPL2, PARP16, SMG9, ATG3, HCAR1, ALOX15, TRIM26, FNDC5, KDM3B, MPC1, CDKN2A, CISD2, PARP1, LGMN, ATG5, SIRT2, GABARAPL1, RPTOR, SLC38A1, PARP12, MTCH1, SLC7A11, MIB1, CAV1, NCOA3, ATG13

Column: 10194_2026_2494_MOESM3_ESM.xlsx-S7_Colocalization-Gene; 10194_2026_2494_MOESM3_ESM.xlsx-S9_SingleCell-Supplementary_Table_S9_Single-Cell_RNA-seq_Summaries_GSE269117
Genes (41): DPP4, ULK2, CDC25A, CBS, MAPK14, CHMP1A, TP53, ALOX15, CREB5, WIPI2, CISD2, QSOX1, AGPS, MAPK9, GLRX5, GSTM1, TFRC, NR1D1, CDH1, ISCU, IDO1, ACADSB, DECR1, AMN, SNCA, TGFB1, IL1B, TLR4, IFNG, FURIN, NT5DC2, MUC1, MDM4, ENPP2, LONP1, FXN, ADAMTS13, GCH1, MGST1, HMOX1, PGD

Column: 10194_2026_2494_MOESM3_ESM.xlsx-S8_Indirect_Effect-Upstream_gene
Genes (37): ENPP2, DECR1, MAPK14, GSTM1, DNAJB6, LONP1, PEBP1, QSOX1, WIPI2, MDM4, ULK2, GLRX5, FURIN, CISD2, TFRC, NT5DC2, SNCA, NR1D1, CDH1, MAP3K11, ACADSB, TLR4, HMOX1, MAPK9, GCH1, DPP4, ISCU, CHMP1A, ALOX15, MUC1, CBS, TFAM, AGPS, ADAMTS13, MGST1, CREB5, CTSB

Column: 10194_2026_2494_MOESM3_ESM.xlsx-S10_Column_Dictionary-Supplementary_Table_S10_Druggability_Annotations_of_Prioritized_Candidate_Genes
Genes (10): HMOX1, CISD2, GSTM1, TFRC, IFNG, IDO1, MUC1, ALOX15, IL1B, ENPP2
